Paper: PMC13731626
Gene lists read by software from the paper's tables and supplementary files (Rummagene). Names were converted to human gene symbols, whatever the organism studied; row order is not kept.

Column: 10815_2026_3992_MOESM1_ESM.xlsx-Panel_coverage_by_gene-Supplementary_Table_S1_Panel_coverage_of_cohort_genes_by_case_frequency
Genes (109): ABCC8, ABCD1, AGL, AGXT, ALDH3A2, ALDH5A1, ARX, ASL, ASPA, ASPM, ATP6V1B1, ATRX, BBS10, BBS4, BCKDHB, BMPER, BSND, BTK, CACNA1F, CCDC174, CEP135, CFTR, CHRNE, CNGA3, COL4A5, CPT2, CRPPA, CRYBB1, CYP1B1, CYP21A2, DHCR7, DLD, DMD, DYSF, ELP1, EMD, EYS, F8, FAH, FANCA, FANCC, FKBP10, FKTN, FMR1, G6PC1, GAA, GALC, GALT, GBA1, GJB2, GLA, GLDC, GNPTAB, HBB, HEXA, IL2RG, KCNJ1, KDM5B, L1CAM, LAGE3, LAMA2, MAN2B1, MCOLN1, MEFV, MID1, MPV17, MTM1, MTRFR, MYH2, MYO5B, NDP, NDUFAF5, NEB, NPC1, NPHS1, NR2E3, OCA2, OCRL, OTC, PCCB, PCDH12, PEX2, PGAP3, PKHD1, PQBP1, RMND1, RP2, RTEL1, SAMHD1, SCNN1B, SH2D1A, SLC34A3, SLC37A4, SLC45A2, SMARCAL1, SMN1, SPINK5, STRC, STS, STXBP2, TCTN2, TECPR2, TMC1, TMEM216, TNNT1, TRAPPC2, TRPM1, TYR, VRK1
